Paper: PMC9548409
Gene lists read by software from the paper's tables and supplementary files (Rummagene). Names were converted to human gene symbols, whatever the organism studied; row order is not kept.

Column: main.nxml--GENE
Caption: the Reelin-DAB1 pathway which highlighted nominally-significant associations in AKT1, DAB1, PIK3CA, RELN and RAP1A (**Table 2**)  Results of the gene-based analyses for the genes in the DAB1-RELN pathway accounting for the number of SNPs and the LD structure for each gene using MAGMA softwareAKT1CDH2CRKCRKLCTNND1DAB1FYNGSK3BMAPTPDK1PDK2PIK3CARELNRAP1ARAPGEF1SRCVLDLRYES1LRP8STK25
Genes (20): AKT1 CDH2 CRK CRKL CTNND1 DAB1 FYN GSK3B LRP8 MAPT PDK1 PDK2 PIK3CA RAP1A RAPGEF1 RELN SRC STK25 VLDLR YES1

Column: mmc1.docx-0-Unnamed_3
Genes (80): ABCA1 ABCA7 ADAM10 ADAM17 ADAMTS1 ADAMTS4 AGRN ALPK2 ANK3 ANKH APH1B APOE APP BIN1 BLNK CD2AP CD33 CLNK CLU COX7C CR1 CSTF1 CTSB CTSH CYB561 DOC2A ECHDC3 EPHA1 FERMT2 FOXF1 GPR141 GRN HAVCR2 HLA-DRB1 HS3ST5 ICA1 IDUA IL34 INPP5D IQCK JAZF1 KAT8 KLF16 LILRB2 MAF MEF2C MME MS4A6A MYO15A NCK2 NTN5 PICALM PLCG2 PLEKHA1 PRDM7 PRKD3 RASGEF1C RBCK1 RHOH SCIMP SEC61G SHARPIN SIGLEC11 SLC24A4 SLC2A4RG SNX1 SORL1 SORT1 SPI1 SPPL2A TMEM106B TNIP1 TPCN1 TSPAN14 TSPOAP1 UMAD1 WDR12 WDR81 WWOX ZCWPW1
